Paper: PMC12132246 (part 2 of 10)
Source: Rummagene, which extracts columns of genes from supplementary tables. Genes are given as human symbols even where the study used another organism, and not in the table's order.

Column: media-2.xlsx-directDIA_Spectronaut_R1-Supplemental_Data_S1_Single-run_result_directDIA_Spectronaut_Replicate_1
Genes (2296): HMGB2 RPL10A RHOC HGS HSP90AB1 ARHGEF2 TRMT6 DNM2 ZPR1 PPIL1 ERVK3-1 METTL16 CEP192 CAVIN1 PLRG1 EEF1G IMPDH2 NCAPG POLR1G PSIP1 TXLNA KIF1B HAT1 TP53RK DDX23 RSU1 TUBB4B GNAS HNRNPLL SMARCA1 COG5 SUGT1 CCDC9 STAG2 CTTNBP2NL SEMA3D CCDC93 HSPH1 KPNA6 ATG16L1 POLE3 PFKM NRF1 VPS25 HPRT1 UMPS COL6A1 RCCD1 FRG1 CAPRIN1 ATRX B4GALNT1 OSGEP IGSF8 ISG15 HSP90B1 ARPC5 CLPB CSRP1 DDX5 PSMC3 POLR2L APLP1 ESD SMC1A TLE1 UBA6 IGF2BP3 ARL2 RPL32 ZC3H18 TXNDC9 LGALS1 ARID3A AKT1S1 CRLF3 MORF4L1 DPYSL5 MAD2L1 PPP2R1B OGA VPS28 PFN2 DTD1 RRM1 HEXB CKMT1A LRBA EED PLEC TCOF1 AP1S2 PKN2 BRK1 MAP4 MBNL1 LAMC1 HLA-A PLOD1 RAB5B IRGQ GMPR2 NPLOC4 PSMB5 KRT10 ATP6V1H MAPK3 ADNP RAB2A NUDCD2 SLC25A3 PUM2 DCAF16 CCT3 PUF60 RPL35A ACTL6A OGN ADAR PDIA4 TAB1 ADISSP AKAP8L AHNAK EP300 ZFR ACTR2 PLOD2 DHX16 NELFCD GASK1B AIMP2 RAC3 IPO9 CSTF3 HSPA14 NUMA1 RPL27A PFN1 GMPPA BCL9L C7 B4GALT4 BRD3 NUP50 GSK3B SLC4A1AP SAFB HK2 PCID2 NPEPPS EIF2B1 SCLY CAPZA2 PPP4R2 EEF1B2 CAND1 IGF2R TES RAB14 ARNT PSMD13 NRBP1 MARCKSL1 SRSF7 F9 ZC3HAV1 BASP1 PCM1 MINDY3 SPAST RPL8 CXCL3 CNN3 TMEM132A EFTUD2 GDI1 ILF3 TIA1 IRS1 SF1 GNG12 LZTFL1 GRWD1 ASF1B ACTR1B SF3B5 XRN1 THBS3 EIF3I PAIP1 FKBP5 PSMD1 PTPN11 ARMC6 ARPC1B GYS1 SARS1 GNB2 CARS1 DCUN1D1 PRCC CCDC124 RSF1 PSMD6 UBE2G2 NASP TCEA1 GPN1 SRP54 APPL1 PPP1R21 EIF3H ZNF326 ASNS TOP2A ADK YTHDF2 ALDH1A1 CWC27 DCAF7 KIF15 FN3K RTL8C CDC42 ASRGL1 ATP6V1E1 RPUSD2 ELOC MAGEA4 DCTD SEC23A HMOX1 PAK2 DUSP12 EXOSC2 NCOA5 VPS26C PPP1CC NOTCH2 RANBP10 APP ADGRE5 SMARCC1 KPNA3 DNAJC8 UBXN7 LANCL1 AFP SERBP1 RRP9 B3GAT3 PSMA7 THOC5 NSUN2 EML4 SPAG9 EEF1D NONO SCYL1 LIMD2 SEMA4C ANK3 AMPD2 ECHS1 CCT6B ARPC5L SLK USP7 CHERP APRT PFKP MAPK1 FAM50A XRCC1 EIF2B2 SNX9 LRRC20 MED11 EIF3E BLVRA HNRNPL RPL4 RBM26 LMF1 RPS14 KLHDC4 GIT1 PEG10 NEO1 USP11 RTBDN BYSL GSTM3 NDST1 MTDH RPLP1 CYFIP1 CD81 GCFC2 ACO1 MTA1 FERMT2 COPZ1 DNAJC7 AGO1 MIB1 FLNA PKN1 NAGK AVEN KCTD15 TJP1 HABP2 ARID1B USP22 COPS4 SAE1 CNDP2 RAB5C COL3A1 PDIA6 DCXR MCAT SHMT2 ZFPL1 ENY2 EFEMP1 NUCLEOLIN TRA2B ASCC2 TARDBP F5 COPS3 WASF2 HSPA5 DNAJB1 DST HMGCS1 MCM5 PPFIBP1 CHMP3 ADAMTSL1 TSLIG3B PGLS CUL2 ANKFY1 PFDN4 DIABLO PES1 SBDS UBQLN2 RPS16 PDCD6 CRACR2B UBE2V2 C4A UBLCP1 PYGL PRKACA NFYB DPYSL2 CORO1B SIRAL1 PSMA5 SRSF2 WBP11 NIBAN2 TBCB RANBP6 FBLN1 PPP1CA ITM2B FOXK1 H2AC6 SUB1 RPS12 BMP4 RPL10 RAP1GDS1 HIKESHI NUTF2 LGALS3 SCAMP4 TWF2 CSNK2B FNBP1L ARF4 EEA1 LFNG TXNRD1 RAB6A STAM2 RICTOR CLINT1 PSMD8 MBTPS1 ITIH2 NUP88 NOP2 SRSF1 HNRNPD PDS5A PRPSAP1 UAP1 SF3A3 PAPSS1 GAK NCK1 PSMA1 CTPS2 GTF2A2 PDRG1 STX18 ANK2 NACA2 TGFB2 RPS18 PLXNB2 AGFG1 SEC24C SEPTIN3 C1QL4 PATL1 UBE4A MTHFD1 SORBS2 IGF2 DIPK2A KHDRBS1 EHD4 ROBO1 AK2 TCAF1 A2M EIF2B3 POP7 CARM1 SERPINB6 DARS1 SHMT1 BLM CLU SUMO1 TRAPPC1 CA11 PUM1 ATXN10 LNPEP AARS1 METTL5 DPF2 EHMT2 EIF4H HNRNPC FN3KRP PSMD14 SRC ACLY ANXA2 ICAM5 STRN RPRD1A UBA1 YTHDF3 RAVER1 RANGAP1 LSM6 DDX46 IGFBP4 COL1A1 SMARCD3 TRIM28 EXOSC10 TFG LRRFIP1 CHMP5 PDLIM1 NANS HS1BP3 PSMA2 PIR RPS13 EIF3K PPP2R2A ZNF622 GINS4 PSMD4 BUB3 EML1 FRYL RIC8A KBTBD11 COPS7A GRN PRPF8 CAND2 STMN1 MACF1 POLR1C HSPA2 TXN PITPNB PRKG1 NAE1 DEK QARS1 CUL5 BLVRB MAT2B EML2 MET VPS18 FSCN1 TPR GPALPP1 UCHL5 TRA2A INTS3 KTN1 SEPTIN2 TUBA4A MED27 RBMX RAB8B COPG1 MYADM HERC4 TBCD CLNS1A ENO2 PPA1 SYNE2 PPME1 CNN2 PRDX6 OSBPL1A GLOD4 LAMTOR1 RCL1 GPATCH11 TK1 SUPT16H UBE2N NPM3 CWF19L1 NFKBIB ZC3HAV1L EML3 UGDH CSTB PRPF4 UTRN COPB2 DRAP1 FKBP1A MYL6 EXOSC9 ILKAP USP39 ACIN1 PPID ERP44 CLEC3B BNC2 STK24 LRRC40 MCTS1 GNA11 PML FMNL2 SUMO2 SRSF9 POLR1B YWHAE EIF2B5 TBC1D23 RBM8A RPIA CSE1L SMARCA5 GLIPR2 CFL1 WIPF1 AIP IDH1 BCCIP DHX9 XPO5 MED25 SMG9 MOB3A RPS4X BAX PPIL2 RPS9 WDR47 UBE2E1 SEC13 P3H1 RPL13 DPH5 ITIH1 CDK2 COPA HECTD1 GATAD2B MDH2 AP1M1 HSP90AA1 REPS1 RPL29 EEF1A2 MEN1 BZW2 ASMTL WBP2 NUP54 TRMT61A DNAJA1 PSMD10 INF2 CDK5 USP9X LRSAM1 PAM UBE2K CPTP UBE2T TTC1 CELF1 GSTK1 ITPA TUBGCP3 UNC45A LSM2 MTM1 M6PR MEX3A GLG1 CNOT3 AP3B1 XTBD1 RNASEH2A ALDOA PRMT3 RPL15 HBB RUVBL2 SMCHD1 AP3S1 SNRNP70 YWHAG EIF5 BAG3 PPIAL4C ALDOC RPS8 LIN7C PGAM5 RSL1D1 NUDCD1 RPL23 IGFBP5 DNAJA2 PRKAR1A DYNC1LI2 TAGLN2 G3BP2 GIPC1 VPS13C MATR3 POLA2 AAK1 TRIP10 PGM1 PTPN23 GALK1 MAP1B POLR2E POLA1 HSPA8 COPS5 NISCH NELFE CD9 GMPPB CLEC11A RBM17 SZRD1 EXOSC6 PLAT NSFL1C ARHGDIA PTPN12 CRK APLP2 PARVB ANKMY2 LAMA5 NOSIP SEPTIN8 SEPTIN7 ATIC VPS36 UBE2I QKI CDK5RAP3 SMAP2 MED18 AIFM1 TRMT112 USP48 MMP14 THBS1 RNMT JAG2 DPYSL4 EXOC4 AIDA QSOX1 JUP CDC40 WDR70 LONP1 VPS35 PACSIN2 LYPLA1 PRPSAP2 PDAP1 PFDN6 HK1 CORO1C DIAPH1 CAB39L SAAL1 DCTN2 RAB21 EIF3A IGBP1 LARP7 RTN4 NEDD8 VPS52 AHCY ABCB6 PWP1 FBL UBE2M CTR9 PSME1 DCTN6 SKP1 GGA1 GLRX3 TOE1 RPRD1B UNC119B RNF2 MRE11 MYH14 TFPI VPS37B EIF2S1 EXOSC1 U2AF2 METTL14 DDX17 DUSP3 SMU1 PFAS DYNC1LI1 ALYREF IGF2BP1 H1-10 SORBS3 PDXP VWA5A BLOC1S2 POLR2G UBE2L3 UBE3C EXOSC5 NAA25 KDM1A MATN3 YBX1 BORCS5 YBX3 ATP6V1D UBA3 RPL7 HNRNPA0 PSMB1 GALNT2 EXOC7 EIF4G2 LRRC59 COPS8 PDCD4 MGMT ENO3 MFGE8 RAE1 RPL24 TTC9C EZR YWHAH PSMG2 CFAP20 ZC3H15 ADGRA3 RABGGTA RACK1 AKAP8 PSMA3 NHP2 EPS15L1 ABCE1 ATF6B SGTB RNASE4 TGM2 PAXX PSMC4 CPSF2 RANBP2 CASK F2 SMS POLR3C CNBP CBL LRWD1 HSPD1 SPTAN1 LAMB2 DRG1 CUTC SPR DAZAP1 FN1 ESYT2 EIF4E VTA1 BAG5 RPS20 FKBP10 ITIH3 MCM3 PA2G4 LSM8 HINT1 SMG1 NARS1 PRPF6 CLTC MAP1S XRCC5 MTMR2 B4GAT1 RBX1 PPP2R1A PAF1 RPS7 HSPE1 C11orf68 NELFB MGAT2 HMGA1 SNRNP200 RPS6KA3 HDAC1 SGTA PITPNA ERI1 HUWE1 ERICH6B PSMC5 TIPRL STK3 CRYZ FLNC XPNPEP3 CCDC25 EPN2 TPM3 F10 CFL2 RAB3GAP2 IARS2 EIF4E2 FAT1 POTEJ PNN RPS27A AGAP3 S100A10 CPSF3 TUBA1A MTAP IARS1 SLC3A2 PURB TOP1 CMTR1 KIF2C FUBP1 XRCC6 SMC2 OLFML2A EPRS1 DNAAF5 ARPC3 SNRPD1 GGA3 CBX3 RTN4RL1 RPL19 NEDD1 CHD3 HNRNPA2B1 ISOC1 LYPLA2 PSAT1 TRIM56 GABPA TRMT1 DBN1 RBM14 RPL3 CHEK2 CNOT4 PPA2 THOC7 TOM1L1 DNAJC9 SAC3D1 DDHD2 TLN1 S100A11 DNAJC17 CST3 LTBP1 NFATC2IP TOR1B HNRNPA1 RTCB PHF6 RP2 PPP1R8 CTBP2 DHX15 SETD3 PRRC2C WDFY1 QDPR SBNO1 SF3B1 RPA2 KRT1 SRRM2 DTYMK CPD METRNL AP1B1 PSMB2 NUFIP2 BRD4 THYN1 LTBP4 GSPT2 RBM39 DAG1 RPS6KB1 ERI3 RPS26 VTN G6PD CLSTN3 OGT FAHD1 DKK1 PPP1CB TOMM34 EIPR1 MRI1 GNE CNP GPRIN1 TTC27 ZRANB2 UPF2 SERPINH1 NECAP2 C5 AGO2 MDC1 PACSIN3 RECQL PRRC2A LOXL2 CNOT1 HGH1 PHACTR4 CCT4 ENO1 ATP6AP2 NUP93 NOP58 RAB3GAP1 DYNC1H1 ADH5 FDPS KPNB1 AP2A1 PFDN5 MAP7D1 FARP1 CIAO1 SRM GNAI2 MMP15 PARK7 GNAI1 NIBAN1 MAP3K7 THUMPD1 UFC1 ZC3H4 PSMB3 SEPTIN11 LTA4H FGG APOH NAA10 C1QL1 SCAMP3 ADAMTS7 RPS3A CUX2 HNRNPUL1 CAPN7 FLYWCH2 NELFA PPM1A MAPRE1 PSMF1 RBM10 NUP58 BZW1 STAT6 DR1 OARD1 IPO8 CHPF AGL APOE TCERG1 MYG1 MTA2 ZCCHC3 PLCG1 THRAP3 NUCB1 POLR2B PSME2 VBP1 GPHN SMYD5 PCNP WDR13 RPS5 MTA3 RBBP7 PARVA PBK VPS29 DCAF13 DOCK5 ILF2 ANTXR1 TUBB PHGDH CDV3 APOM MDH1 PABPC4 SDCBP OTUD6B PBDC1 TMPO VIM NRDC SON BTF3 ABI2 NAA20 TUBB4A RNPEP DIDO1 FSD1 WDR5 MAP2K2 PSMA4 LUC7L UBE2S TCP1 ESYT1 RPS2 IPO5 PLCG2 SEC22B PSMC6 ECHDC1 ARFGAP2 GCA PSMB6 RPL36 TGFBR3 TBCA NMT1 TSG101 COPS6 TFRC LUC7L2 PPP1R18 MPG EFHD1 IPO4 IRF3 MCMBP STXBP1 DRG2 PTP4A2 DCK HSPB1 AFDN SF3B3 PREP YWHAZ PCOLCE2 PHF5A EHD1 NRG1 RPL21 RELA XPNPEP1 PIN1 UGP2 COMP STAT5B CCNK VCP TBC1D9B HADH DDX39B CLIC4 B4GALT1 PEF1 SCYL2 GAPDH MYO18A TNPO3 PLG VPS11 CTNNA1 PICALM FLII EIF2A KIF11 MAVS SRRT TRIOBP UXS1 SEPTIN10 API5 EIF2B4 PRNP CSTF1 RHOG CSNK1A1 FASN LANCL2 HSPBP1 ACAA2 GLYR1 PLPBP PMVK GSPT1 TOP2B DUS2 SNAPIN GSTO1 TKT AQR LPP PSME4 BLOC1S3 STK26 GAMT CRIP2 FLNB CUL3 EIF4A2 UCHL3 GPD1L IWS1 PPCS LMNA EPHA7 COPB1 PRKAA1 PRKCA SYNCRIP PUS7 AASDHPPT RPL23A KLC2 DOCK1 CARHSP1 HNRNPAB DDX18 STAT1 MATN2 CACYBP SNX2 NSF FUBP3 VAPB IPO11 STX7 EEF2 CDC73 LSM7 CCDC6 UBA2 WTAP ARID4A ADGRG6 ABCF1 EIF6 INTS13 RCC1 ARID1A SNRPE NHERF1 PDCL3 RPL31 CHMP2A SPIN1 RPL22 GART ELP2 POLR1D LRP1 TPP2 WFS1 OSBP ECM1 PDXK NCK2 TMOD3 CAP1 COPS2 ARHGAP17 RUVBL1 DDB1 NUP62 TOMM20 UFM1 PCYT1A DERA ADSS2 RPS15A SEC31A HSPA6 IST1 MOB4 TBC1D13 PCBP1 NAA50 MON1B DDX1 L3HYPDH MTMR12 TUBB2B LEO1 KIFBP SSB PDE12 FHL2 CHRAC1 ARFIP1 SCFD1 PTK7 EIF3J TAF5 RABL6 FGB BRD2 AHSA1 RPL9 CSDE1 PEBP1 CHMP4B RO60 BCAR1 ATG3 DHX8 DPP9 GGH FTO PSMB7 MASP1 HMGB3 PRPF3 MAP2K3 SQSTM1 HIP1 SNU13 CAB39 NT5E FAM3C CCDC22 TMA7 SNRPD3 GANAB ASH2L TUBB1 SNX27 MAPK14 ENSA UBE2O TRAP1 RGMB LAP3 DNAJC2 AK1 ADAM10 PPP1R10 EIF4G3 GLO1 RAP2B GPN3 GATAD2A CSRP2 SH3GLB1 TSNAX PDCD10 HNRNPF SERPINC1 COL6A3 UBR4 SACS LARP1 DNPH1 TBCE APEX1 CDC37 GSTP1 RPL5 NOP10 MYEF2 ROCK1 TPD52L2 GNA13 DCPS H1-5 UBQLN4 ST13 AP3D1 SORD AKAP12 MGAT1 COL11A1 COL6A2 UBE2Z TUBB2A OAF AKR1A1 BABAM2 ZYX EIF2S2 PPIB STAT3 RRM2 PSMD9 NDRG3 PPT1 HDAC2 ZNF428 ATP1A1 POLR1F UPF3B PLOD3 THBS4 PRMT7 TKFC ARHGAP1 C3 RPL18 PYM1 SEC23IP HNRNPU SMARCD1 NCBP1 PSME3 STRAP CLASP2 FBXO2 GRB2 SSU72 APOB PLAU TAF10 MSH2 LUZP1 ACTR1A ANP32E PCNA GFPT1 COPG2 STAMBP MANF XPO1 TIMP2 CKB PRKAR2A SNX5 ACO2 SIRT6 SNX6 NOLC1 DBNL SH3GL1 DLD FMOD RAB7A PIN4 AP2M1 PALLD RPS25 DPH2 CHST7 RRBP1 PPP2R5E NME1-NME2 KRT2 ADGRL2 SMPD1 PABPC1 SNUPN METAP2 CWF19L2 CUX1 CHST11 ATP6V1C1 PTPRF MMP11 SEC16A MAPRE3 SCRN1 TRIM65 SEPTIN6 CPSF6 NCAPD2 PRDX4 USP15 UPF1 PRKDC RANBP1 FKBP3 PSMD3 DUT VASP WDR33 ACTBL2 RAD21 MVD DUS3L CPSF7 GET3 SNRPA1 CHD4 RPL14 POSTN PMM2 ARFGAP3 PLAUR UBQLN1 NSL1 ENAH ADSL LDHA CYCS ACOT13 PARP1 GYG1 LIMS1 CLIC1 SND1 CAPN1 SDF4 HMCN1 CELF2 AHNAK2 HACE1 RILPL1 CAST PCMT1 CDC27 PRPS2 ZWILCH EIF4G1 AGRN SRSF3 EIF1AY HDGF SF3B2 THSD4 TWF1 OXR1 STARD10 SNX3 BUD31 DDAH2 AP2A2 DCTN3 TOM1L2 SMARCD2 EMG1 RALA ALKBH5 CCT6A CDKAL1 WDR77 PPP4C ETFA GNB1 VAT1 RNF7 HMGA2 MIF ITIH4 FSTL3 EXOSC8 CDC42BPB MVP DDI2 NUDT16 CS USP24 HNRNPH1 PRIM2 XRN2 LMNB2 NXF1 WDR82 PALM FJX1 NFYC KPNA1 HCFC1 IAH1 AIMP1 NUP155 MAPT PSPC1 SRPK2 FUS TBC1D5 AK3 UBAP2L UBFD1 STMN2 RNH1 HSPA9 IGF2BP2 RARS1 RNF114 GGPS1 QRICH1 TMOD2 ELP1 NAPA THOC6 PGK1 AP3M2 THOP1 CRKL RCC2 KPNA4 SRP9 NCS1 GTF3C5 RPS21 PCOLCE NUDC OPA1 YARS1 NLE1 PRPF19 RILPL2 UBAP2 GC GRHPR FAM20C TXNL1 SYMPK ZC3H6 SWAP70 MID1 COL12A1 SH3PXD2B RPL6 DYNLRB1 NHSL1 ZNF706 CSTF2 EIF3F ERP29 YLPM1 G3BP1 RHOA ME2 HDLBP METRN ACAP3 ELMO2 MDK ATP5F1A KATNAL2 ARIH1 RPL18A PRMT1 TSC22D2 NAMPT LRRFIP2 CD151 TPI1 NEK9 MCM7 CLSTN1 USP8 ACTR3 IGFBP2 ANXA11 RBM25 PTBP1 HAPLN3 HNRNPM DSTN EIF5B CAD NDE1 RFX1 RPS29 SMC3 LYN RAB35 CAPN2 ATP6V0A1 AKAP17A PRPF31 PSMD2 NIT1 SERPINE1 CYRIB GSK3A CAP2 ZNF207 AP2B1 RTF1 ARPC2 BAIAP2 SEMA3A HNRNPDL CMPK1 CSTF2T FBXL18 YKT6 PSMC2 GCLM TENM2 HARS1 RPS3 PKM CIAPIN1 BAIAP2L1 DYNC1I2 RPL12 KIF1A EFHD2 LSM14A PPP1R12A KDM4A QTRT1 COPE PPIA PPM1F CASP8 ABCF2 GFER UROD GAA FIS1 RAC1 PITHD1 INPPL1 CUL4B MMP10 PRPF38B GNAI3 TGFB1 ARIH2 ABI1 LSM4 ACAT2 RBBP4 TASOR TOMM70 CKAP5 RANBP3 PSMD11 MOV10 CCDC81 KARS1 PRDX3 NOP56 GMPS EIF4B PPIH GOLPH3 HGFAC SNX1 DNAJC13 AKR7A2 PRIM1 GPC3 ECPAS BRD9 COL1A2 ROCK2 TPT1 SPTBN1 DIS3 PSMA6 SMAD4 AGTRAP PPP1R7 VARS1 PPP2R5D TALDO1 GDF15 DOCK7 EIF5A TBCK ARL8B TLE3 SRI TUBGCP2 ADRM1 LMNB1 RPA3 UFL1 BPNT1 DCTN4 EXTL2 CHMP1B SPINDOC DNPEP METAP1 BAG6 NOTCH1 MACROH2A1 LYPLAL1 EIF3D RPL7A PPWD1 ALDH9A1 UACA SKIC3 DHX36 PSAP IRF2BPL SNRPD2 FAF1 CRMP1 DPY30 EPHA4 CUTA ELAVL1 SNTB2 ATXN2L TRIP13 EIF1AX SF3B6 TNPO1 CTPS1 SRGAP2 IMPA1 SNRNP40 HMGB1 SRR DNM3 VAC14 HP1BP3 HSD17B4 CAMK2D XPO7 RTCA CCAR1 PDCD5 CTNNB1 ATP6V1B2 CTNNBL1 CORO1A BCLAF1 USP5 ANGPTL4 PTPRS TAOK1 ACTC1 VPS37C PDCD6IP CASP3 LASP1 SF3B4 OTUB1 TBL1XR1 PUS1 ACAT1 SERPINA7 YEATS4 SLTM RPSA COPS7B CPOX TUFM MED22 ETNPPL RPL27 HSPG2 PTGES3 SMARCE1 PSMG1 MAT2A SEC23B CFDP1 CHMP1A PFKL DNAJB4 POTEI PIK3C3 TXLNG KRT9 NAA15 GPC1 CTBP1 TSN HSD17B10 SRSF11 NIT2 TUBB6 MYH9 TENM3 CPSF1 DCTN1 C9 OGFR EIF2S3 IFT27 ANXA6 TRIO SDSL HNRNPA3 SNX12 GET4 CIAO3 AHSG WDR1 RTRAF ETFB OLA1 RPS6 ITGB1 HSPA13 SMARCB1 SHTN1 PAICS RDX WDR26 IRF2BP2 KRT5 CTSV ATP5F1B PYGB PLS3 TSLIG3A SEPHS1 ANG TFCP2 FERMT3 ACOT7 NME1 EXT1 CAPZA1 JPT2 IGFBPL1 ETF1 BTF3L4 SF3A2 ELL3 CSK SERPINF1 RAPH1 RBM12 LTBP3 SEMA3C NUP205 SRPRA LHPP SEPTIN9 NXN ABRAXAS2 NACC1 UBE3A CAPNS1 EIF4A1 ARMC8 DDX42 TTLL12 GNPDA1 CCT8 DNM1L MGAT5 ZC2HC1A CCT7 PFDN2 LSM3 SRP14 PDGFC POLD1 CBFB DYNLL1 EIF3G ABHD14B SHOC2 PPAT DACH1 PPFIA1 DHX57 EDF1 DDX6 PRPS1 CHAF1B ACTN1 CLASP1 CLUH RCOR1 ARRB1 VAPA SNRPA HPF1 YTHDC1 HIBCH UBL4A U2SURP GDI2 ZFYVE19 CAPZB OTULIN CUL4A YRDC TIMP1 PGM3 RAB4A GLMN SPAG7 BUD23 WASL FXR1 ANXA1 SF3A1 ANGPT2 DLGAP4 EWSR1 GNPNAT1 MON2 COL5A1 LRP11 TRAPPC3 DDX21 DYNLT1 GCN1 LAMTOR2 VCL PPM1E PRDX1 ACP1 ARHGEF18 ACAP2 CLTA PAK4 WDR48 SAMD1 IPO7 TBL3 GTF2I POLR2H PPP5C NDC80 KHSRP PAFAH1B3 ERH EPHA2 HDGFL2 NHLRC2 RALBP1 CTSB LARS1 MTOR DBR1 SMARCC2 GAPVD1 MEPCE PLS1 LRRC47 SLC25A6 DPP3 MPRIP PGD COL18A1 ATP6V0D1 HAUS7 PPP6C MYO1C RPLP0 COTL1 MTMR6 POLR2A TUBB3 RPS11 SIN3A GARS1 MSN STARD7 USP10 ELAC2 KIAA0319L CBX5 SH3GLB2 MAPK11 SKIC2 ARL3 SLC4A7 TATDN1 MTREX PDIA3 RBM3 HOOK3 PPP4R3A HSPA4 SERPINF2 IQGAP1 KIF5B CBX1 GPS1 FXR2 PSMB4 POLR1A CMAS GOLGA3 SSRP1 FARSA SEMA3F PAFAH1B1 HNRNPK ALDH7A1 LUC7L3 DNAAF10 RNF40 PAPOLA CHST3 PTS RPA1 H4C1 WARS1 MICAL1 COG4 RFC3 CD109 RALY YWHAQ SAFB2 ALB MCM2 EIF3M HNRNPR DCTN5 AP1S1 PSMC1 FAM91A1 PCBP2 ILK VPS45 EEF1E1 RAN CIP2A ADO ACTR10 NHEJ1 ARHGEF7 NOTCH3 AP1G1 CPNE1 WDR18 HDAC6 UFD1 CHORDC1 MCM6 RFC2 PPM1G RPS24 COL2A1 PDLIM5 ACTN4 PRPF40A TP53I3 VPS4B TP53BP1 NUDT21 RAP1B RPL30 EDC4 AP3M1 LCMT1 KPNA2 GLA RAB1A SHC1 BLOC1S1 PSMD12 EIF3B LRFN4 STRN3 PACS1 DENR ASPSCR1 GEMIN5 VPS26A PHF14 SUPT6H ANAPC7 HSPA4L YAP1 SERPIND1 COMMD3 PLIN3 NAP1L4 APIP NAP1L1 RMDN1 RPLP2 FCHO2 THY1 DLG1 CCAR2 TARS1 CCT5 FGF20 DDX3X MYH10 GNB4 SAP30BP PRMT5 FARSB PQBP1 WDR4 HEBP1 SMC4 AP2S1 CC2D1B PPP2CA OVCA2 ARHGEF1 TUBB8 PDLIM7 SART3 ATP6V1A UBTF STAM RTN4R GSR WIPF2 CCT2 STIP1 RNPS1 LUM XPO4 NUCKS1 IDE SNF8 COL5A2 COCH CHID1 PGAM1 APBA1 CPSF4 MYO5A SUPT5H USP14 TM9SF3 CCN2 CNOT9 PLAA HTT TIMM13 PYCR3 TAF15 PTK2 NMD3 MCM4 MED23 CTCF RPL11 LDHB TRMT5 GNL1 WDR43 XAB2 GTF3C4 CUL1 ACBD3 CCDC80 GSN EPB41L2 MARS1 TBCC SFN BSG CD2BP2 SFPQ ACACA NCKAP1 NACA USO1 RABGAP1 MED20 TUBA1C ZC3H14 TRIP12 SMAP1 RPS23 PPIF NPM1 SNRPF SUCLA2 CDK1 GTF2F1 PTPA NFXL1 TRAF2 EIF4A3 MEAK7 TTC5 SEC24B FEN1 IVNS1ABP GPI H1-0 SETD1A XPOT SNRPB2 BROX GTF2F2 GBE1 ISYNA1 SRRM1 FKBP4 EIF3L MAP3K20 CHST14 TIAL1 EXOSC4 RAB10 ARCN1 HNRNPH3 TRIM25 DNMT1 PSMD7 WDHD1 CBLL1 MRTO4 PSMD5

Column: media-2.xlsx-directDIA_Spectronaut_R2-Supplemental_Data_S1_Single-run_result_directDIA_Spectronaut_Replicate_2
Genes (2041): RCOR1 KRT10 CKMT1A PGM3 CAPNS1 SLTM CNOT1 COL11A1 ARF4 BLVRB RBM19 EFEMP1 IRF3 RAD21 RCC2 RACK1 GMPS MCM3 IPO9 PYGB KPNB1 TARS1 PAXBP1 VTN NONO FSD1 POLR1D MAX TRA2A B3GAT3 SMAD4 MTHFD1 RPRD1A CHST11 TTC1 STAT5B AGO1 ENAH TAF10 GNG12 IRF2BPL DCUN1D5 ATXN10 HSD17B4 POLR1A MAP2K1 PSMB4 SNX3 PKM PLS1 NUDT21 ARHGEF1 USP39 SUCLA2 UBE2M NSF EIF4H NDRG3 MBNL1 RPL10A INTS13 FERMT3 CHRAC1 CHMP1B MTAP RABGGTA PSME3 AP1B1 NUDCD1 CBFB PITHD1 HP1BP3 EIF5 VWA5A SAAL1 COL6A2 LHPP TRIP12 RPL27A TPD52L2 TOP1 OTUD4 RPA2 HAPLN3 HNRNPAB PDCD10 POLE3 NAMPT BAG5 CLIC1 GMPR2 EEF1B2 SRP54 NAA10 APOC3 GSPT1 ABI2 GNB1 KPNA2 PSPC1 RAB6A HMGCS1 RFC5 TUBB6 COPG1 EIF3E HNRNPK TBCC NLE1 CBLL1 SMC1A ZYX DNAAF10 COMMD5 VPS4B BLOC1S3 SERPINA7 RPL5 ATP6AP2 GSTK1 KLC2 BAX PFKM CSK ELP1 FSCN1 SEMA3D TSC22D2 TUBB3 TSLIG3B CAPRIN1 GGPS1 ADAT3 NOLC1 FNBP1L COL5A1 CFL1 P3H1 ARIH1 DNPEP HSPB1 TBL3 PPP2R1A PFN2 RPL35A CTBP2 PCYT1A PRDX1 TJP1 SRRM1 DPY30 BEND5 LSM3 CSNK1A1 ABI1 SUMO2 MFGE8 RPLP1 METTL1 PDXK MAPT SYNCRIP MED25 BAG2 UBA6 GSTO1 PPP2CA ATP6V1H PSMD8 UBE2E1 SRSF9 PFKL CCT5 DDX18 ATP6V0A1 COG5 POLA1 ESD ELAVL1 FN3KRP QSOX2 ARPC5L IGF2 EHD1 UBE2L3 ACTBL2 CCAR1 DCTN1 CNOT4 CASP8 KCTD12 TAF15 CAST METAP1 PPP2R2A LIN28B WASHC3 KRT1 SNRPF PRCC CYCS DNMT1 CDC73 LAMP1 A1BG CLIC4 TOM1L2 PPM1G USP24 HDAC2 SCRIB GSK3A SNRPA NEU1 EIF2B2 GOLGA3 VTA1 CSTF3 POLA2 PLAUR MTREX VPS50 RNF114 DCTN4 SERPINF2 UBLCP1 PAM UHRF1 UBL4A RBM3 MRE11 POLR2E PPA1 RANBP2 PKN2 TXNRD1 G3BP2 PYM1 EIF3G HECTD1 MAPRE3 KPNA4 ATP6V1E1 AP3M2 LARP7 TRIP13 SMC4 PFDN2 ELP2 DDX21 CBL MATN3 CLASP1 HACE1 TCOF1 ARHGAP17 ATP5F1A LUC7L3 ELAC2 PSMD1 RPS21 GNB2 AIP GRWD1 HSP90AB1 XPO1 GALNT2 UBFD1 SPG21 EXOSC4 DUT NOTCH2 ACTR3 COL5A2 SERPINB6 GALK1 SEC31A MMP14 PML HUWE1 NHSL1 HNRNPUL1 CAPZA2 MINDY3 CUL4A CYRIB FBXL18 DDX1 NPM1 CDC42BPB HSPA9 NELFA SDCBP NFKBIB ARIH2 PSMF1 PTPRS RNH1 SNX9 SPTAN1 RABL3 ITPA THUMPD1 PSMB2 EIF2B4 GLO1 RNMT PPP1R12A PGLS SFPQ SERPINF1 TENM2 PSMD9 MBTPS1 INPPL1 IDH1 TRAP1 QSOX1 COL4A2 AIMP1 SRRM2 CUL5 COL18A1 HMGA2 STXBP1 PAFAH1B2 SPIN1 MGAT1 CASK PFDN5 MCM2 DDX39B DSTN PARK7 SUPT5H CLSTN1 STAM CAB39L TUBA1C PCNP GGH EXT1 SMC3 SBDS RAVER1 YBX1 RAB7A PPME1 POSTN CD81 UTRN NCK2 LTBP1 HIP1 MCM6 VPS16 FKBP3 MACROH2A1 MEN1 SMARCC2 YWHAG SMC2 PRDX6 CS THRAP3 RRM2 ANTXR1 HGS LYPLAL1 PPIB HS1BP3 EMG1 CORO1C MOB3A CALB2 DTD1 PTPN11 CLUH RPL13 AP1S2 OVCA2 NPLOC4 SPTBN1 PRKG1 MARCKS BRD3 SRI GAPVD1 PSMD4 PPP1CA SAP30BP TTC5 ATXN2L LUC7L2 NME1-NME2 SRSF1 RPIA PRPF31 PFDN6 PTPN12 CKAP5 FCHO2 SNX6 COL1A1 CLEC11A CHST3 EIF2B5 TRIOBP YTHDF3 ZNF598 SRSF11 SLC3A2 UBE2I COPS8 GDI2 EXOSC1 PPP1CB VARS1 RPL23A TFG RBM10 PLAU ERVK3-1 DCUN1D1 ACP1 IGFBPL1 MDH1 RAB10 TRAF2 SCYL2 PSMB6 PRNP SCYL1 FARP1 RUVBL2 GPALPP1 PSMB3 MORC4 DBR1 EGLN1 FUBP3 COCH SETMAR RPL14 SGTA NACC1 CHD4 AP3S1 NRBP1 GSR CMAS MYO18A DEK ITGB1 CASP3 PSMD5 ETF1 EEF1E1 RPA3 RPL18A HMOX1 EPN1 STK24 KRT9 EIF3B KIF1A YAP1 RPL18 PLIN3 RPA1 PRKAR2A ZNF207 KRT2 GPS1 CFL2 ACTN1 PSMA2 PHF5A RPS6 ISG15 XRN2 RPS15A RSU1 NAPA MCAM CUL2 DCTN3 IST1 TRIM28 BCLAF1 LUM RPS25 NELFE GRHPR PREP TBC1D23 ALDOC H1-10 LMNB2 CUL4B DCTN5 TXNDC9 ST13 ENSA FN1 FUS BLVRA EIF2S1 SF3A3 SMG9 LMNA ESYT2 QKI AK1 SHC1 MYG1 ACTR1B OXR1 MYL6 ATF6B PRRC2C UBE4A ALDH1A1 ADAM10 COL3A1 PHF6 CHORDC1 SON FGFR1 EIF4E A2M LRRC59 NHERF1 SH3GL1 HEBP1 SRRT PDIA6 PSAP DYNLRB1 UBE2T GYG1 COPS7B EXOSC2 CSRP2 CCDC25 EDC4 EXOSC6 AIMP2 KDM1A PFKP SERBP1 BTF3L4 UBAP2L VCP GAPDH G6PD LEO1 GSN USP15 SNRPD1 FBL TRAPPC3 MACF1 S100A12 SH3GLB1 RPL4 RAP1GDS1 DCXR PSME1 UBQLN2 TRIM47 PPP4C GTF2F2 KIF5B NCAPD2 TBCD FKBP10 THOC7 LUZP1 DBN1 PDCD5 RBBP4 COL6A1 TUBGCP2 HINT1 NIBAN2 ALKBH5 TRADD GLMN ATP6V1B2 COMP DHX36 FKBP1A VPS29 SMARCA1 NEK9 XRCC5 PTPRF POLR1G PSMD10 LPP CNN3 TGFBI TP53I3 MCM5 EIF3M USP8 SEPTIN9 ABCF1 CTBP1 RPS11 YKT6 SF3B5 ITIH4 B4GALNT1 ANXA2 ACAT1 OGFR LSM6 WBP2 INTS3 ISOC1 CLU ARL8B ANXA11 VPS13C NASP IGF2BP1 ILF2 ATP6V1A IGFBP2 AFP SHTN1 HEXB WDR77 POGZ PDIA4 USP11 ABCB6 ARF1 MCM4 EML3 KDM3B EIF2A UMPS ADGRL2 PRPSAP1 NPM3 PSMC2 CLTC XPNPEP3 LRRC40 TES JAG2 NUDCD2 PSMD14 PRPSAP2 NUP205 FASN PLOD2 DNAJB4 TLN1 TG BNC2 CORO1B TIMP2 ECHDC1 KARS1 MSN ANXA6 ZFYVE19 GET3 WDR1 PLAT PHF14 RABGAP1 THSD4 NUMA1 LSM4 MAPK15 GANAB ITM2B PRPF8 EXOSC7 GTF2A2 ADRM1 FN3K TSG101 FTO GCFC2 ADSL CNDP2 SRSF2 VAT1 DOCK7 TIA1 RPS16 THOC5 AP1G1 AP3M1 PSMG2 LSM7 THBS3 BMP4 SCFD1 CPSF6 ADSS2 PSMC3 PFDN4 PYCR3 RPS10 ISYNA1 IRGQ EIF5A NUTF2 HSPA4L PRMT5 SNRPA1 RPS20 FGF20 NIT2 UGP2 NUCKS1 GARS1 RPS18 RPS27A AHNAK DPP9 DYNC1H1 MCM7 MAT2A MPRIP ACOT12 CPNE1 SPAG9 THOP1 CLSTN3 L3HYPDH ETFA IGF2R PSMA1 NTMT1 CMC2 GLA EEF1D ARMC8 TWF2 GNAI1 GNE VAPA ANGPTL4 PDE12 RSF1 HNRNPH1 CCN1 RARS1 ERH EPRS1 PPFIBP1 UBQLN4 MATR3 TOMM70 PUS7 PBK ADGRE5 WDFY1 SF3B4 ZPR1 PGAM1 APLP2 PSME2 LRWD1 LARS1 RELA RHOG HSPD1 STMN2 PRDX4 FAHD1 ATP6V1C1 PAICS SEC23IP XPO7 GASK1B CIAO1 INTS4 LDLR SEC23B RBM8A HABP4 CAND1 DYNLL1 RPS3 MDH2 CRKL FXR2 UBTF PLCB3 TSPAN5 CRLF3 SORBS2 POLR1C AHSG PLOD1 LSM8 RPS26 LSM2 SEPTIN3 ARFIP1 SF3B3 PGGT1B ADAMTSL1 MAP7D1 EIF3D IPO7 PARVA SDF4 STRAP RRM2B CCN2 PPID MAP3K20 XTBD1 COPS3 MTA3 LMNB1 DIS3 POLR2A TNPO3 OGT NUDC RPS7 GABARAPL2 PPIH SRSF3 SSB HNRNPM GIPC1 CAND2 PABPC4 ARFGAP2 AKR7A2 ZC3H18 PPFIA1 RCC1 OTUD6B HPF1 DAZAP1 LTBP4 HNRNPLL ALDH7A1 PUF60 RPL19 MTA2 NUP93 PRPF40A CSE1L ARPC3 PSMA5 ZNF622 TUBA1A CARHSP1 FERMT2 NRF1 EPHA7 THBS4 CTNNBL1 SF1 STX12 MOB4 SMU1 PDIA3 TPT1 PTK2 TUBB SACS RSL1D1 TXNL4A WDR43 SEC24A KHSRP PABPC1 PDCL3 NAA25 DYNC1LI1 PPP2R5E LDHB ADAR ABCE1 RNASE4 AP2A1 HERC4 APOE HK2 ESYT1 PAK4 RPS13 SF3B1 POLR3C TFRC ENO3 RFC3 IARS1 MANF LRP1 CDV3 COPB2 FUBP1 YWHAE NAP1L4 PGM1 RAP1B TUBA4A GBP1 EIPR1 ADK ANK2 UBA1 APPL1 LRBA CDC37 GTF2I ARHGEF2 BRD9 PLTP SEPTIN11 EIF3J EIF3A CRMP1 RBM39 DUSP3 TUFM EEF1G TSN USP9X CAMSAP2 SKP1 MMP15 PTP4A2 WTAP RPL23 XPO4 POLR2C RAN UBE2V2 NAA15 CNP QTRT2 DDX23 FJX1 S100A11 COL6A3 SEC16A BANF1 GCN1 CUTC AP3D1 MAPRE1 FRYL RHOC SPAG7 LAP3 ECHS1 CTR9 CNN2 PAFAH1B1 SNRPD3 SNRNP200 NUP155 SEPTIN7 PDRG1 ETFB DPF2 ADAMTS7 RPLP2 PRKAR1A PACSIN3 XRCC6 ETNPPL PGAM5 NCKAP1 PTGES3 TOM1L1 CAB39 HSPA5 TALDO1 MMP10 RTCB VBP1 PPP1R21 UNC45A CTSV HNRNPDL TIMM8B CPOX PSMC6 LGALS1 PRPF4 LIMS1 ACTR1A CARS1 PSMA7 TBC1D15 AP1S1 HSPH1 HMGB3 POLR2L DUSP12 PPP1CC JPT2 ZBED1 SPAST RCCD1 CLEC3B SEC23A AIDA CHID1 SND1 SRGAP2 FKBP4 RAB21 RHOA ARL8A SRPK2 PA2G4 PPA2 CSTF2 RANBP10 COPS5 CWC27 C1QL4 MAP1B CHMP5 HNRNPA2B1 RBM17 PATL1 FDPS U2AF2 ILF3 RPL21 IPO8 GFER HMCN1 STRN3 GLOD4 CENPV PALM GGA3 NXF1 ATP1A1 CDK5 ARID3A DDX46 MVP POLK EIF6 ARMCX3 YRDC PAK2 NACA PPP1R7 EFTUD2 GPC1 VIM GMPPB STX7 POLR2H IGF2BP2 IGF2BP3 ZC3H14 NANS EDF1 METAP2 KPNA1 LAMC1 GNB1L SNX12 TMEM132A PDGFC PITPNC1 SEMA3A ARL3 HSPBP1 NOTCH1 ANGPT2 NUCLEOLIN LAMA5 MTA1 SHMT1 KTN1 KATNAL2 MTMR6 NPEPPS GAMT NUP50 PSMB5 PPWD1 MRRF NUP54 EFHD2 SSRP1 AP2A2 WBP11 ROBO1 IPO4 ABR SNX1 NOP2 AKAP8L PURB MVD VCL TGFB1 SMARCD1 GTF3C4 MPHOSPH8 RPL3 TIPRL C3 TKFC RPRD1B PDAP1 SNX2 PIK3C3 NME4 AGAP3 EIF3F CCT8 DTYMK SEPTIN2 PBX3 RPL8 C4A RBMX STAT1 TAGLN2 ARPC1B XRCC1 UFD1 TPI1 SORD APEX1 RO60 SF3B2 RTN4 PAPOLA SIN3A RPS2 LRRC47 UPF1 AHCY IGF1 STAT3 RANGAP1 TIMM13 HNRNPH3 RPL7 OSBP U2SURP TTLL12 COPS4 MED27 SUGT1 ZRANB2 ZWILCH PGD DNAJC7 AGRN LANCL1 NFYC RUVBL1 POLR1F NOTCH3 APRT GPHN FMOD MCMBP PSMG1 RPL11 LZTFL1 EEA1 RBM25 CAPN2 ACIN1 TOP2B SEC24B CST3 NARS1 CELF1 RAB41 PPM1A YES1 LRRFIP1 RTBDN CRIM1 CSTF2T SLC4A7 PSMC5 NAE1 PRG4 YLPM1 ARHGEF7 PAF1 DIAPH1 CSNK2B UFL1 CAPZB OLA1 MON2 WDR48 RPL6 DPYSL5 UCHL5 AKAP8 ELOC ACTR2 MYH9 EPHA5 PFDN1 RANBP3 NAGK SF3A2 CCDC80 RTRAF AARS1 THY1 MAP2K2 TBCE UBE2K DR1 NAA50 YEATS4 TAOK1 BAIAP2 SLITRK6 XPOT STAMBP HGH1 TNPO1 IPO5 DNAJC8 PSME4 SERPINE1 LIN7C CCDC22 DDAH2 VPS28 NRG1 USP7 NELFB ZFR DNAJC17 HSPA6 EIF5B HSPA2 TOGARAM2 GPD1L GPRIN1 PPP5C CLINT1 ZC3HAV1 POLD1 PTPN23 CCT7 PITPNB GCLM PRRC2A AIFM1 ARHGAP36 AK2 NUP88 MSH2 RBM12 HAT1 HDGFL2 WIZ METTL16 EIF3L PDXP GNA11 DNAJC9 NFYB SH3PXD2B UROD UBA3 MRC2 ARID1A PHACTR4 GLG1 PMM2 RTF1 MPG GGA1 PCBP1 MARS1 DKK1 PWP1 RPL12 TUBB2A NECAP2 PLAA ADISSP CCNK WASF2 HADH CCT4 SNRPD2 TUBB4A UBAP2 FXR1 RMDN1 AGFG1 FLNA C11orf68 TIAL1 EIF4B CTSB RPL7A ACACA CNBP MTDH GTF2F1 HMGB1 DRAP1 SMC6 FLNB TRIM25 ZFAND6 CCAR2 ARHGAP12 ASNS EIF4A3 UBE2O DRG1 RRP9 HK1 PSMA4 HIBCH SMAP1 POLR1B METRNL NXN BRK1 MDK STEEP1 VPS18 AQR TPM3 ILKAP GNA13 RAB2A CSTB PLOD3 COPA EIF3K PLPBP CAPZA1 ACO2 AP3B1 QARS1 PSMD12 CMPK1 GART WDR82 RAB1A TOX4 KIAA0319L YTHDF2 G3BP1 NMT1 USP10 COG4 BAIAP2L1 NEO1 AAK1 BCCIP DDB2 DNAJB1 AASDHPPT CAP1 UCHL3 EML4 KPNA7 CRK UBE3A STAG2 SNRNP40 CUL1 CCT3 EIF2S2 VAC14 SLC4A1AP GFPT1 IWS1 FNTA PSMD11 HTT TKT PKN1 DYNC1I2 PARP1 PDS5B YWHAB GMPPA APOB ALDOA BAG3 PPP4R2 HNRNPUL2 HEATR1 KDM4A TARDBP PSIP1 RPS14 STRN4 GNAI2 CTNNB1 BOP1 SH3GLB2 PRPS1 ZNF706 BPNT1 DYNC1LI2 SNAPIN ENO1 NELFCD GRN WASL SHOC2 THYN1 PIK3R4 EEF1A1 AP1M1 EXOC7 SHMT2 IAH1 GTF3C5 PPP2R5D GNPNAT1 DENR PSMC4 CWF19L1 PSMB1 SH3KBP1 PRDX3 BAG6 RTN4R RPS8 CLASP2 DIDO1 PAPSS1 XYLT2 EPB41L2 TBCB TENM3 APOH RRBP1 PSMD13 BZW2 LMF1 OGN HNRNPD HNRNPU EZR DNM3 BTF3 LCMT1 DDX6 AP2M1 NUFIP2 CASP6 RALY LAMTOR2 XPO5 COPS6 RPL27 TCERG1 DDX3X H4C1 STK26 EML1 SERPIND1 PDLIM5 YBX3 DDI2 CBX1 SCRN1 NIBAN1 TXNDC5 SUB1 TRIM3 F5 PPIL1 GSTM3 EIF4G2 DCTN2 CDK1 CAMK2D SART3 COL1A2 EEF1A2 HSPG2 NUCB1 CDC40 RPLP0 MAPK3 PRMT1 MDC1 AGO2 GBE1 RBM26 DACH1 CPSF7 EIF1AX QTRT1 RAB5C ACLY WDHD1 TSPAN14 SNUPN FAM3C DNM2 MARCKSL1 HNRNPA3 PCMT1 TWF1 EXOSC5 BUB3 RPS23 OSGEP PDLIM1 MYEF2 CIAO3 RNPS1 CHST14 TP53BP1 TUBB2B UGDH SEC24D MET CUX2 CHMP1A NME1 BCAS3 MGAT5 PSMD6 ACTR10 AP2B1 WARS1 HSP90AA1 IQGAP1 PLCG1 NSFL1C VPS36 MOV10 IREB2 C7 ENY2 PSMA3 TRMT112 HNRNPF LAMB2 RPS3A SEC24C FHL2 CTNNA1 SYMPK DDX17 ACOT13 USP13 HNRNPR GTF3C2 TLE1 HDLBP SAE1 DNAAF5 NHEJ1 PNN HABP2 SF3A1 HDGF DCPS MON1B LYPLA2 MAPK1 MAP4 RBBP5 RPSA ITIH3 TOR1B WDR26 AFDN RBBP7 NOP56 CARM1 DHX9 TAB1 DARS1 TRMT5 SF3B6 TUBB8 COPG2 PRMT7 RPS9 SRP14 FEN1 USP5 NRDC YWHAZ DLD BRAP PGK1 PPT1 LYPLA1 OTUB1 POLD2 ITIH2 RDX PSMD3 TCP1 PANK4 ICAM5 GRB2 ARPC5 VPS26A PTK7 PITPNA HNRNPA1 STIP1 SRSF7 PLG RECQL LIMD2 HOOK3 NSMCE4A TPR COPE CPSF1 SETD3 CSRP1 PDS5A PYGL CREBBP MAGEA4 KLHDC4 RPL24 PHGDH THBS1 MAP3K7 ARL2 KPNA6 HDAC1 RPS4X FKBP5 SZRD1 KPNA3 ASPSCR1 POLR2B SNRNP70 ABRAXAS2 AMPD2 GSK3B DPP3 ADGRG6 SEMA3F COMMD3-BMI1 LASP1 CAD ZNF428 PRIM2 MAD2L1 GDF15 UBE2Z PUM1 MMP11 CHAF1B DNM1L NAP1L1 JUP ACOT7 SLK ME2 CBX3 SEPHS2 WDR33 TTC27 IMPDH2 GNB4 TMPO SYNE2 RPL36 RABGGTB COTL1 COPS7A HSPA8 BSG VPS26C UBE3C ADO HDAC6 PCNA MED20 SEPHS1 CSTF1 PDLIM7 RPL22 PRPS1L1 RBX1 APP CIAPIN1 NCAPG IMPA1 PCBP2 ATIC NAA20 SNU13 ARHGAP1 DYNLT1 CBX5 ACTC1 TFIP11 REPS1 FAT1 SERPINH1 RPL29 RPL31 TCEA1 WDR70 USP14 EPHA2 AK3 AKR1A1 OTULIN FGG PACSIN2 BUD23 GSTP1 GPI CORO1A TXN TRIP10 CDK2 RIC8A MRI1 OPA1 COPZ1 UBE2S COL2A1 IARS2 MED23 NCK1 ANXA1 AHSA1 UBA2 TUBB4B F2 BUD31 SRP9 HSP90B1 RAC1 DPYSL2 FARSA GATAD2B CTPS1 ASH2L TRA2B MRTO4 HGFAC SNTB2 PTPRZ1 SWAP70 TOP2A GORASP2 GIT1 RNPEP NCOA5 SEMA3C WDR13 PSMC1 DHX16 SRPRA NCDN CCDC9 FARSB DNAJA1 PAXX PPP4R3A GYS1 PCOLCE2 YWHAQ HNRNPL CRIP2 CCT2 CNOT9 PALLD NOP10 YARS1 PIN4 HSPA4 TBCA SCLY HMGA1 ALYREF PRRC1 ATG3 GEMIN5 DNAJC2 ATP6V1D STMN1 RAB14 CPSF2 MAP1S MAVS XPNPEP1 DCK CHMP2A CAPN1 TPP2 C1QL1 PMVK WDR5 MINPP1 QRICH1 DIS3L2 ANKFY1 CCDC6 CRLF1 TCP11L2 RPS12 NEDD1 SNF8 WIPF2 TBC1D5 THOC6 PRKACA ZC3HAV1L APOM RPS5 EEF2 DCAF13 CAP2 ACBD3 SNRPE FIS1 ACAP2 ZC3H15 DLG1 H1-5 MCTS1 SEPTIN8 EIF2B1 PTBP1 TMOD2 GNAS MID1 EIF2S3 ARPC2 SARS1 HCFC1 CFAP20 CHERP VPS35 RANBP1 API5 REEP6 SUPT16H BRD4 APLP1 SEC22B ASMTL H1-0 HSPE1 PPIA SMARCD2 BCAR1 PSMB7 AKAP12 C5 TRIO OSBPL9 IGFBP4 RAB3GAP1 CACYBP SAFB2 RPL15 UBQLN1 CPD PSMD7 OGA ALB DPH2 F9 SMARCA5 ECPAS SPR ROCK1 PPAT DHX15 OARD1 SRM SMS RRM1 PSMA6 HNRNPC FLII CPSF3 RUFY1 PUM2 ALDH9A1 RAB35 TMOD3 MED22 PCM1 PAFAH1B3 RPL10 KHDRBS1 PSMD2 MYO1C DCTD BASP1 PLEC SAFB CCT6A EIF4A1 BZW1 PFAS NUDT2 DST ACTL6A ADH5 NIT1 CPSF4 HSPA13 ROCK2 GLIPR2 RPL30 NOP58 ASRGL1 SMARCC1 CCT6B CHEK2 PDCD6IP EPN2 CUL3 GLRX3 TOMM20 EIF3I ZNF326 VASP GC EHD4 CEMIP2 PLRG1 NSUN2 DDX5 EIF2B3 PPP2R1B CLTA TK1 DDX42 MAT2B TGFB2 TXLNG ARL6IP1 CSDE1 CDYL ACTN4 B4GAT1 ZC3H4 LDHA TUBA4B DNAJA2 ARCN1 RAE1 TRAPPC8 TXNL1 KRT5 ATP5F1B LTBP3 RNF2 IFT27 MRGBP MYH10 TXLNA GCA HLA-A PFN1 PICALM PDCD6 CKB LOXL2 FBLN1 TNXB TGM2 EIF4G3 SUPT6H ITIH1 HMGB2 BRCC3 COPS2 DHX57 PIN1 EXOSC9 ARHGDIA UBR4 COPB1 PEF1 PPP1R18 LGALS3 USO1 HBB TBC1D13 NUP62 COL12A1 FAF1 AGL POTEI RTCA TIMP1 TRMT1 PLCG2 EIF4G1 EIF3H PRKDC PRPF19 EWSR1 PPCS FSTL3 PAIP1 FLNC HARS1 NCBP1 DBNL CYFIP1 CDC42 OSBPL1A CCDC50 GNAI3 BABAM2 SBNO1 EXOSC8
